Paper: PMC13542729
Gene lists read by software from the paper's tables and supplementary files (Rummagene). Names were converted to human gene symbols, whatever the organism studied; row order is not kept.

Column: gkag843_supplemental_file.pdf-2-Unnamed_0; gkag843_supplemental_file.pdf-3-Unnamed_0
Genes (12): GPANK1, SLC46A1, SUPT20H, C12orf57, PPT2, MSH5, C3orf18, C6orf47, BBS9, BAG6, WHR1, TWF1
